Paper: PMC9309434
Gene lists read by software from the paper's tables and supplementary files (Rummagene). Names were converted to human gene symbols, whatever the organism studied; row order is not kept.

Column: Table_1.docx-0-Gene
Caption: genes associated with inflammatory response, vascular dementia, MCI, AD, stroke, and other cerebrovascular diseases (**Supplementary Table 1**)  Click here for additional data file
Genes (112): ETS2 IFNA2 THPO CA4 PDGFB ANGPT1 U2AF1 CCL18 BECN1 IL9 CCL15 CYC1 CCL27 CR1 LPA ADM CCL7 CCR2 RPS25 CX3CL1 CBL IL4R CCL2 IL16 DNMT3A A2M CCL11 SRSF2 NLRP3 CD2AP SOCS3 ASXL1 MIF NLRC3 CCL5 CKM BAX CCL3 TNFRSF1A MRPL51 IL12B CXCL1 TGFA IL1R1 S100A12 TGFB2 TET2 MS4A6A JAK2 VWF ABCA7 IL11 NTF4 FGF2 TIMP1 CSF2 CCL4 NPPA SERPINA3 ARG1 GNAS SORL1 IFNB1 OSM GDNF MTHFR TLR2 RP2 EDN1 CXCR2 TNFSF10 CSF3 NOTCH1 TIMP3 CXCR3 F5 TBP RPL36AL GNB1 IL4 BDNF IL32 NOTCH3 HGF NFKB1 CD33 S100A8 MMP2 ADIPOQ NTF3 OCLN F3 CXCR4 ITGB3 IL2RA SOD1 CCL13 CXCL2 PAPPA ACP3 BCORL1 TLR4 CD40LG IL15 IL5 S100A9 IL6R RNF213 KITLG ICAM1 UBC TNNT2
